Paper: PMC12586700
Gene lists read by software from the paper's tables and supplementary files (Rummagene). Names were converted to human gene symbols, whatever the organism studied; row order is not kept.

Column: 41467_2025_64714_MOESM4_ESM.xlsx-Source_data_figure_2D-Well; 41467_2025_64714_MOESM4_ESM.xlsx-Source_Data_SupFig3B-Well
Genes (37): MSH5, PRB3, F8, CD80, F3, PLEKHM1, DIO2, C5, ELSPBP1, F12, C3, C4A, UBA7, F10, CLIC1, WHR1, F5, ACKR2, MAB21L3, GPANK1, CENPX, ENPP3, C7, F7, F11, NDUFA2, C6orf47, C9, BAG6, C6, F9, C2, ARHGEF15, F2, USE1, ATP5PF, C12orf57
